Source: Rummagene, which extracts columns of genes from supplementary tables. Genes are given as human symbols even where the study used another organism, and not in the table's order.

Genes (10): SFTPD, HSP90AA1, PSME1, ACTB, SERPINA3, HSP90AB1, ACTG1, VTN, ACTG2, HPX
Column: cancers-14-04366.nxml--Protein
Caption: top proteins (p-value < 0.05 and Cox–Mantel log-rank tests < 0.01) are listed in **Table 2**  Cox–Mantel log-rank tests and p-value estimates from Cox proportional hazards regression modelsACTC1ACTA2SAA2ACTA1LPADSPITIH2ITIH4POTEEPOTEIPOTEFSAA4CPB2SAA1AKR1B10IGHV5_51POTEJ

Genes (16): AKR1B10, LPA, POTEI, SAA1, DSP, POTEJ, POTEF, POTEE, ACTA2, ACTA1, ITIH2, CPB2, ACTC1, ITIH4, SAA4, SAA2
Column: cancers-14-04366.nxml--Protein_1

Paper: PMC9496668
